Gene lists read by software from the paper's tables and supplementary files (Rummagene). Names were converted to human gene symbols, whatever the organism studied; row order is not kept.

Genes (7): F9, F5, F2, ATP5PF, F7, F8, F3
Column: IDRD_29_2068696.nxml--Formula_code; IDRD_29_2068696.nxml--Formula
Caption: **Table 3**  Characterization test outcomes for FMTsF1F2F3F4F5F6F7F8F9

Paper: PMC9045763
